Source: Rummagene, which extracts columns of genes from supplementary tables. Genes are given as human symbols even where the study used another organism, and not in the table's order.

Genes (1167): A1BG A2ML1 A4GALT ABCA8 ABCC6 ABCF3 ABHD16A ABHD5 ABO ABR ACAA1 ACADM ACAN ACAP2 ACE ACKR2 ACOT11 ACP1 ACP6 ACSS2 ACTL6B ACVRL1 ACYP2 ADA2 ADAM23 ADAMTS13 ADAMTS5 ADAMTSL1 ADCK2 ADGRD1 ADGRE5 ADGRF5 ADGRG1 ADGRG6 ADGRL2 ADH5 ADH6 ADH7 AEBP1 AFF4 AFM AGRN AGT AHSG AIF1L AKNA AKR1B1 AKR1C4 ALCAM ALKBH3 AMBP AMIGO1 AMIGO3 AMPH ANG ANGPTL6 ANKRD16 ANKRD28 ANPEP ANTKMT ANTXR2 ANXA11 AOC1 AOC2 AOX1 APBB1 APEH APMAP APOB APOC1 APOC2 APOE APOH APOL1 APOL2 APOL3 ARMC7 ARSB ART3 ART4 ASAH2 ASB14 ASGR1 ASL ATAD3A ATAD3B ATE1 ATF6B ATIC ATP13A2 ATP1B2 ATP6V0A1 ATP6V0B ATP6V0D1 ATRN AXL AZU1 B3GAT1 B3GAT3 B3GLCT B4GALNT3 B4GALT1 B4GALT6 BAG6 BASP1 BBS9 BCAM BCAN BCAT2 BCHE BCKDHA BCL7A BMP6 BOC BOLA1 BPI BPIFB4 BPNT2 BSN BSND BST1 BTD BTN2A2 BTNL2 BTNL8 BUD23 BZW2 C15orf40 C19orf33 C1GALT1 C1QB C1QTNF9 C1RL C1S C1orf105 C2 C3 C3orf22 C4BPA C4BPB C6 C7 C8A C8B C8orf34 C9 CA1 CA10 CA13 CA6 CA8 CAB39L CABLES2 CACNA2D3 CALCB CALHM4 CALR CAPN1 CAPN12 CAST CBFA2T3 CBR3 CC2D2A CCDC134 CCDC146 CCDC88B CCDC9 CCL13 CCL15 CCL16 CCL18 CCL23 CCL25 CCL8 CCN4 CCRL2 CD109 CD163L1 CD200R1L CD209 CD274 CD28 CD300A CD300E CD300LG CD33 CD48 CD58 CD5L CD68 CD72 CD8A CDH11 CDH13 CDH17 CDH23 CDH6 CDK2 CDKAL1 CDON CEACAM5 CELSR2 CELSR3 CENPL CENPP CEP112 CEP126 CES1 CFDP1 CFH CFHR2 CFHR4 CFHR5 CFI CHD1L CHI3L1 CHIT1 CHL1 CHMP6 CHPT1 CHRDL2 CHST11 CHST12 CHST13 CKAP5 CLCN1 CLEC11A CLEC12A CLEC4C CLIC5 CLMP CLPSL2 CLYBL CMIP CNBD1 CNDP1 CNTFR CNTN1 CNTN2 CNTN3 CNTN4 CNTN5 CNTN6 CNTRL COL10A1 COL11A2 COL15A1 COL5A3 COL6A1 COL6A2 COLEC11 COLEC12 COMMD10 COX5A CPA1 CPA4 CPB1 CPB2 CPN1 CPN2 CPNE5 CPPED1 CPQ CPXM1 CR1 CRACR2A CREG1 CRISP3 CRISPLD2 CRLF1 CRNN CROT CRTAC1 CRTAM CSF1R CSF2RB CSGALNACT2 CSMD2 CST1 CST5 CST7 CST9 CTDSP1 CTNNA3 CTRB1 CTRB2 CTSB CTSC CTSE CTSF CTSH CTSS CTSV CUL3 CXCL10 CXCL6 CYB5D2 CYB5R2 CYP2C9 DBF4 DBI DCLK1 DCPS DDTL DECR2 DEFB1 DGKQ DISP2 DLK2 DMAC2 DMKN DNAH1 DNAJC13 DNM1 DNMT3L DNPH1 DOCK7 DPEP1 DPH1 DPP6 DPP7 DPP8 DPT DPYS DSCAM DSG2 DTD1 DTD2 DUSP18 DXO EBI3 ECI2 ECM1 ECM2 EDAR EDEM2 EFCAB8 EFEMP1 EGF EGFLAM EHD3 EIF4EBP3 ELANE ELAVL1 ELAVL3 ELF5 ELMOD3 ELP1 EMC1 ENGASE ENPEP ENPP4 ENTPD1 ENTPD5 ENTPD6 EPAS1 EPHA1 EPHB1 EPHB2 EPHB6 EPS8L2 EPS8L3 ERAP1 ERAP2 ERO1B ERP27 ESAM ESD ESM1 ETHE1 EXOC6B F10 F11 F12 F13B F5 F7 FABP1 FAH FAM13C FAM168A FAM177A1 FAM20A FAM20C FAM228B FAM234B FAM3B FAS FBLN7 FBXO7 FBXW5 FCER2 FCGR2B FCGR3A FCGRT FCN2 FCN3 FCRL2 FCRL3 FCRL4 FCRL6 FCRLA FETUB FGF2 FGF7 FGFBP3 FGL1 FIS1 FKBP5 FKBP7 FKBPL FLT4 FLVCR1 FMOD FN1 FN3K FOLH1 FOLR3 FOXP1 FPR3 FRMD4A FRZB FUCA1 FUCA2 FUT2 FUT6 FXR2 FYB1 GAA GABPA GAL3ST2 GALNS GALNT14 GALNT16 GALNT17 GALNT2 GAS2 GAS6 GATAD2B GBA1 GC GDF15 GFM2 GFPT2 GFRA1 GFRA2 GFRAL GGT5 GHR GIMAP7 GIPC2 GKN2 GLCE GLDN GLIPR2 GLIS3 GLRX2 GLT8D2 GLYAT GM2A GMCL1 GMPR GNAS GNPTAB GNPTG GOLM1 GOLPH3L GP6 GPATCH4 GPC1 GPC5 GPLD1 GPNMB GPX7 GRAMD1C GRID1 GRK6 GRN GSTM5 GSTO1 GSTP1 GSTT2B GSTZ1 GUK1 GXYLT1 GZMB H1-5 H6PD HABP2 HAPLN1 HAVCR1 HAVCR2 HBZ HCLS1 HDGF HDHD2 HEBP1 HGFAC HIBCH HIPK4 HKDC1 HLA-A HLA-B HLA-C HLA-DQA1 HLA-DRA HNF1A HNMT HPGDS HPR HPS5 HPX HRG HS6ST1 HSD17B11 HSDL2 HSF2 HSP90B1 HSPA13 HSPG2 HTATIP2 HYDIN IARS1 IBA57 ICAM5 IFNAR1 IFNGR1 IGF2R IGFBP6 IGFBP7 IGLL1 IGSF3 IL10RB IL12RB1 IL15RA IL17RA IL17RB IL17RD IL18R1 IL1R1 IL1R2 IL1RAP IL1RN IL20RA IL27RA IL33R IL4 IL5RA IL6R IL6ST INHBC IQCJ IRAG1 ISLR ITGA1 ITGA11 ITGA4 ITIH1 ITIH2 ITIH3 ITIH5 ITPA JAML KANK3 KAT2A KBTBD11 KDELR2 KDR KHDC1 KHDRBS2 KIAA1549L KIF18B KIF24 KIF27 KIR3DL1 KIR3DL2 KLHDC8B KLHL11 KLHL7 KLK10 KLK12 KLK14 KLK7 KLK8 KLKB1 KLRB1 KLRC2 KLRF1 KNCN KNG1 KREMEN1 KYAT3 KYNU L3HYPDH LAMA5 LAMC2 LARGE1 LBP LDLRAD3 LECT2 LEFTY1 LEPR LGALS2 LGALS3 LGALS9 LHPP LIFR LILRA1 LILRA2 LILRA4 LILRA6 LILRB1 LILRB2 LILRB5 LIPN LMAN2L LPO LPP LRFN4 LRIG1 LRP11 LRP5 LRP8 LRPAP1 LRRC15 LRRC2 LRSAM1 LSAMP LSM2 LST1 LTF LY75 LY9 LYRM4 LZTFL1 MACO1 MACROD2 MAF1 MAN1A2 MAN1C1 MAN2B2 MANBA MANEA MANSC1 MANSC4 MAP4K5 MAP6 MAPK3 MAPK8IP3 MAPKAPK2 MARCO MASP1 MASP2 MATN2 MATN3 MATN4 MAX MAZ MBL2 MCAM MDGA1 MDN1 MED4 MERTK METRNL METTL24 MFGE8 MGAT4B MGAT5 MGMT MICA MICB MKNK1 MLST8 MMP10 MMP24 MMP3 MMP7 MNAT1 MOCOS MOG MPHOSPH10 MPO MRC2 MRI1 MRPL49 MS4A4A MS4A4E MS4A6A MSLN MSMB MSMO1 MSR1 MTCH2 MTF1 MUC22 MUC5AC MVB12B MX1 MXRA7 MYCBP2 MYH16 MYO19 MYO5B MYOC NAAA NAB2 NAGK NAGPA NARS2 NASP NCALD NCAM1 NCAM2 NCAN NCR1 NDST1 NDUFA11 NECTIN2 NEDD8 NEGR1 NEK11 NELFE NELL1 NEO1 NEXN NFASC NFAT5 NFATC3 NFKBIL1 NHERF1 NIBAN3 NID2 NINJ1 NKAIN3 NLRX1 NME1 NME4 NME7 NMRAL1 NMT1 NOTUM NPNT NPPB NPR2 NPTXR NPW NQO2 NRP1 NRXN3 NT5DC3 NTN1 NTN4 NUB1 NUDT2 NUDT9 NXPE1 NXPE4 OAF OBP2B OGFOD3 OLA1 OLAH OLFM1 ORM1 OTOG OXT P2RX5 P4HA2 PAAF1 PACSIN2 PADI2 PADI4 PAGR1 PAM PARD3B PARG PARK7 PASK PATJ PAX5 PAXX PCDH9 PCK2 PCOLCE2 PCSK1 PCSK2 PCSK7 PCSK9 PCYOX1 PDCD1LG2 PDCD5 PDCD6IP PDGFD PDGFRB PDGFRL PDHX PDIA2 PDIA4 PDIA5 PDZRN4 PEAR1 PEX6 PFN4 PGAP6 PGCKA1 PGLYRP1 PGLYRP2 PI3 PIGR PILRA PKIG PLA1A PLA2G2A PLA2R1 PLAUR PLEK PLEKHA7 PLG PLXDC2 PLXNB2 PLXNC1 PLXND1 PMFBP1 PNLIPRP2 PNP POC1B POFUT1 POFUT3 POGLUT3 POGZ POLB POM121C POMGNT2 PON1 POSTN POU2F2 POU5F1 PPFIA1 PPIC PPIE PPP4R4 PPT1 PPT2 PRCP PRDX6 PREP PRKCA PRKD3 PRKDC PROCR PROK2 PROM1 PRPF19 PRR12 PRRX1 PRSS22 PRSS57 PRTFDC1 PRTG PRTN3 PSAPL1 PSAT1 PSENEN PSG4 PSG5 PTGFRN PTGR1 PTN PTPA PTPRU PYGL PZP QDPR QPCTL QSOX1 QSOX2 RAB23 RAB6B RABGAP1L RAD52 RAET1L RALB RALY RARRES1 RARRES2 RASAL3 RBFOX1 RBM17 RBP5 RDH13 REG3G RELN RET RETN RFC4 RGMA RGS17 RHOF RICTOR RIDA RNASE3 RNASE6 RNASEH2B RNASET2 RNF216 RNF26 RNPC3 ROBO1 ROR1 ROR2 RPAP1 RPN1 RPTOR RRAGC RSF1 RSPO1 RSPO3 RTN4R RTP4 RUNX3 RUVBL2 S100A1 S100A9 S100Z SAA1 SAMD8 SARM1 SARS2 SART1 SAT2 SCARA5 SCARB1 SCARF1 SCARF2 SCN3B SCPEP1 SCUBE1 SEC14L1 SEC24D SELE SELENOF SELENOP SELL SELP SEMA3E SEMA4D SEMA5A SEMA5B SEMA6D SERPINA1 SERPINA10 SERPINA11 SERPINA12 SERPINA4 SERPINA5 SERPINA6 SERPINA9 SERPINB12 SERPINB3 SERPINB5 SERPINB8 SERPINE2 SERPINE3 SERPINF1 SERPING1 SETD4 SFRP4 SFTPB SGSH SH3GLB2 SH3PXD2B SHANK3 SHMT1 SIGLEC1 SIGLEC11 SIGLEC12 SIGLEC5 SIGLEC6 SIGLEC9 SIGMAR1 SIPA1L1 SIRPA SIRPB1 SIRPG SKIC2 SLAMF7 SLC19A1 SLC25A11 SLC25A38 SLC35A4 SLC35E4 SLC38A12 SLC43A1 SLC44A4 SLC47A2 SLF2 SLITRK3 SMIM40 SMOC1 SMOC2 SMPDL3A SND1 SNRPA SNUPN SNX11 SNX2 SNX8 SOD3 SPAG4 SPATA20 SPDYC SPINK1 SPINK4 SPINK7 SPINT1 SPINT3 SPOCK3 SPON1 SPON2 SPTBN1 SRGN ST3GAL1 ST3GAL4 ST3GAL6 ST6GAL1 STARD10 STARD5 STIMATE STX7 SUGP1 SULF2 SULT1A2 SUV39H2 SVEP1 SWAP70 SYF2 SYN3 SYNPR TAF10 TAFA2 TAOK3 TAPBPL TASOR2 TBC1D3G TBC1D5 TBCE TBP TBXAS1 TCL1B TCN1 TCN2 TCP1 TCP11L1 TEK TEPSIN TEX101 TEX19 TEX35 TF TFF1 TGFB1 TGFBI THAP4 THBS2 THBS4 THG1L THSD1 THY1 TIAM2 TIE1 TIGD4 TIMM17A TIMMDC1 TINF2 TIRAP TLK2 TLR1 TLR10 TLR3 TLR4 TM4SF5 TM6SF1 TMCO6 TMEM106B TMEM132C TMEM132D TMEM138 TMEM190 TMEM203 TMEM97 TMIGD2 TMPRSS3 TNC TNFAIP1 TNFRSF1B TNFSF14 TNFSF8 TNR TNXB TPSAB1 TPSG1 TPST1 TPST2 TRAPPC9 TREM2 TREML2 TRHDE TRIM40 TRIM58 TRIM8 TRIP11 TRIP6 TRUB1 TSBP1 TSPO2 TSSK4 TTC27 TTC39A TTC9 TULP2 TUSC3 TXNL4B TYMP UBE2R2 UBE3B UGDH UGT1A6 UNC13D UROS USP5 UST UTS2R UVRAG VEGFA VHL VIT VNN2 VPS11 VSTM1 VTN VWC2 VWF WARS1 WDR48 WDR81 WDR82 WFDC1 WFIKKN2 WHR1 WNT5B XRRA1 ZBP1 ZBTB12 ZC2HC1B ZFAND1 ZFHX2 ZNF138 ZNF229 ZNF250 ZNF286A ZNF391 ZNF468 ZNF644 ZNF789 ZPR1 ZSWIM5
Column: 41467_2025_62463_MOESM3_ESM.xlsx-SupplementaryData9-Unnamed_19

Genes (28): ACOT2 AGXT2 ALDH1A2 ALMS1 ARGLU1 C4orf33 CCT8 COMT CPS1 CYP4A11 FADS2 FBXO28 GTSE1 HPS1 KANSL1L LINGO1 LRRC8A METTL5 NAT16 NAT8 NELL2 OPLAH PYROXD2 SPPL3 TCEA1 UGT1A6 UGT3A1 UHRF1
Column: 41467_2025_62463_MOESM3_ESM.xlsx-SupplementaryData12-Unnamed_17

Genes (129): ABCA7 ABCC2 ABCC4 ABCG2 ABO ACAD11 ACADL ACADM ACADS ACOT2 ACOT4 ACOT6 ACP6 ACSM2A ACSM2B ACY3 AFMID AGXT2 AKR1C2 AKR1D1 ALDH1A2 ALDH7A1 ALMS1 AOC1 ARMC7 ARPC1A ARSA ASPG ATP10D BST1 CASP9 CERS4 COMT CPS1 CPT2 CRX CTH CYP11B1 CYP2C8 CYP2C9 CYP4A11 CYP4F2 DDAH1 DMGDH EPHX2 FAAH FADS1 FADS2 FEN1 FN3K FXR2 GATM GBA3 GCDH GLB1L3 GMPR GRK6 GSTO2 GSTT2B HAL HAO2 HPS5 HSD17B12 HYKK ITGB5 KLKB1 KMO KYAT3 LACTB MAB21L4 MBOAT7 MREG MRI1 MRO MYRF NAALAD2 NAT16 NT5C3A NUP188 OCM2 OPLAH PAOX PHETA2 PHYHD1 PKD1L2 PYROXD2 RABGGTB RPL29 RPRD2 SGF29 SKIC2 SLC16A9 SLC17A1 SLC17A4 SLC22A1 SLC22A16 SLC22A2 SLC22A24 SLC22A4 SLC25A45 SLC2A9 SLC6A12 SLC6A13 SLC7A13 SLC7A6 SLC7A9 SLCO1B1 SLCO1B3 SPATA33 SPOUT1 SULT2A1 TBC1D13 THEM4 TMEM229B TMEM258 TMPRSS11E TPRX2 TTC38 TXNDC16 TYMP UBA5 UGT1A6 UGT2B15 UGT2B7 UGT3A1 UNC93A ZDHHC19 ZKSCAN5 ZNF789
Column: 41467_2025_62463_MOESM3_ESM.xlsx-SupplementaryData13-Unnamed_17

Genes (5): ACE ITIH3 KIAA1549L PON1 TFAP2B
Column: 41467_2025_62463_MOESM3_ESM.xlsx-SupplementaryData27-Unnamed_3

Genes (7): ACE CCDC126 GREM1 KIAA1549L RBL2 TEX29 TSPEAR
Column: 41467_2025_62463_MOESM3_ESM.xlsx-SupplementaryData27-Unnamed_4; 41467_2025_62463_MOESM3_ESM.xlsx-SupplementaryData31-Unnamed_2

Genes (100): ABO APOC1 APOE ARMC7 ART3 ASGR1 ATP1B2 BAG6 BMP6 BOC BOLA1 C1orf105 CA1 CBFA2T3 CCDC134 CDH17 CDON CELSR2 CFDP1 CFH CLCN1 CLMP CRTAM CTRB2 CTSS DMKN ECM2 ELP1 F10 F5 FAM20A FAM234B FCN3 FN1 FUT2 FXR2 GDF15 GOLM1 GOLPH3L GPLD1 HCLS1 HDGF IARS1 IGF2R IL4 ISLR KIF24 LEPR LRIG1 MANBA MANSC4 MASP2 MRC2 MRI1 MRPL49 MTCH2 NCAN NELFE NELL1 NHERF1 NLRX1 NPPB NRP1 PACSIN2 PAM PCSK7 POU5F1 PPP4R4 PTGFRN QDPR QSOX2 RAB23 RELN RPAP1 RRAGC SAMD8 SAT2 SCUBE1 SEC24D SERPINA1 SERPING1 SNX11 SPATA20 ST3GAL4 STARD5 SVEP1 TAOK3 TASOR2 TBCE TCP11L1 TEK TGFB1 THG1L TLK2 TREM2 TSBP1 TSPO2 UGT1A6 USP5 VEGFA
Column: 41467_2025_62463_MOESM3_ESM.xlsx-SupplementaryData28-Unnamed_3

Genes (252): AARSD1 ABO ADA ADAM11 ADAM15 ADGRE5 AGER ALPI AMY2A AMY2B ANGPT1 APOBEC2 APOE APOM ART3 ASB8 ASPN ATE1 ATP1B2 B3GNT2 BCDIN3D BOC BOLA1 BPIFA2 BPTF C19orf53 C1QTNF4 C1orf56 CA1 CACNA2D3 CBL CBX5 CCDC134 CCDC24 CCDC69 CCL15 CCL22 CCL3L1 CCN6 CD109 CD200 CD209 CD300LG CD36 CD81 CDA CDH17 CDK5RAP3 CDON CEACAM7 CFB CHEK1 CHST11 CHST12 CHST15 CKMT1A CLEC3B CLMP COL1A1 COL3A1 COMTD1 COPS8 CPB1 CPE CRP CRTAM CRYZL1 CSDC2 CSNK2A2 CTF1 CTSS CUZD1 CXCL3 DCUN1D5 DDX46 DHX38 DMKN DNAJC10 DSG2 DUSP26 ECRG4 ELP1 ENTREP1 EPHA4 EPHB4 EPOR FAHD2A FAM20A FAM20B FAM234B FAM3D FBXO48 FCN1 FCN3 FLT1 FLT4 FOXO1 GALK1 GALK2 GALNT4 GDF15 GDI2 GLCE GOLM1 GOLM2 GPC6 GRIA4 GSTA1 GSTA2 HAT1 HBQ1 HCLS1 HDGF HID1 HS2ST1 HYKK ICAM2 ICAM5 IFIT2 IGF1R IGF2R IL16 INHBB INPP4B INSR ISLR2 JAKMIP3 JPT2 KATNAL1 KDR KIRREL2 KITLG KL KRT19 LEPR LIFR LPL LRIG1 LRIG3 LRRC32 LRRC4 LRRC74A LRRN1 LTK LYN MACROD2 MANBA MANSC4 MAPK6 MCL1 MET MGAT3 MIEF1 MOB4 MTMR7 MVP MYNN MYORG NAALAD2 NCAN NCF2 NCMAP NECTIN1 NEFL NEIL1 NELL1 NHERF1 NIF3L1 NOTCH1 NPPB NRP1 NT5C OTULIN PACSIN2 PALM PAM PCDH17 PCLAF PCSK7 PDPK1 PEBP1 PECAM1 PHGDH PIP PLA2G12A PLA2G12B PLXDC2 PNLIPRP1 POP7 PPM1G PRSS2 PSMB10 PTGFRN PTPRJ QDPR QSOX2 RAB23 RBMS1 RDH16 REG1B RELN RMI1 RND1 RNGTT RPSA S100A13 SCG3 SCUBE1 SELE SELP SEMA6C SERPINA10 SERPING1 SFRP5 SHANK3 SHBG SLC14A2 SNX11 SNX15 SPATA20 SPC25 SPINT1 ST8SIA1 STK10 SVEP1 TAC4 TBCA TBCE TCP11L1 TEK TEX30 TGFB1 THG1L TIMD4 TLL1 TMCC3 TMEM225B TNFSF8 TOM1L1 TPI1 TPP2 TPST2 TREM2 TXNDC5 TYRO3 UBD UBE2D1 UCHL1 WNT10B XPO5 ZFAND2B ZW10
Column: 41467_2025_62463_MOESM3_ESM.xlsx-SupplementaryData28-Unnamed_4; 41467_2025_62463_MOESM3_ESM.xlsx-SupplementaryData32-Unnamed_2

Genes (22): ALDH1A2 AOC1 ASPG COMT FADS1 FADS2 FEN1 HSD17B12 MRI1 MYRF NUP188 OPLAH SKIC2 SLC17A1 SLC22A1 SLC22A2 SLC6A13 SLC7A13 TMEM258 UGT1A6 UGT3A1 ZNF789
Column: 41467_2025_62463_MOESM3_ESM.xlsx-SupplementaryData30-Unnamed_2

Genes (50): AGER ANGPT1 APOE ATP1B2 CBL CD109 CD36 CD81 COL1A1 COL3A1 CRP CTF1 EPHA4 EPHB4 FLT1 FLT4 GDF15 HCLS1 IGF1R IGF2R INSR KDR KITLG KL LEPR LIFR LPL LRRC32 LTK LYN MET MVP MYORG NPPB NRP1 PDPK1 PECAM1 PTPRJ RELN S100A13 SELP SFRP5 STK10 SVEP1 TEK TGFB1 TOM1L1 TPST2 TREM2 TYRO3
Column: 41467_2025_62463_MOESM3_ESM.xlsx-SupplementaryData36-Unnamed_6

Paper: PMC12339932 (part 2 of 2)
